Paper: PMC8633341
Source: Rummagene, which extracts columns of genes from supplementary tables. Genes are given as human symbols even where the study used another organism, and not in the table's order.

Column: 41438_2021_687_MOESM1_ESM.docx-0-Homologous_gene_in_Arabidopsis
Caption: the seven genes were ASY132, RAD5033, RAD5134, RAD51C35, SDS36, SPO1137, and XRCC338 (Supplementary Table **S1**)  Supplemental Material
Genes (6): XRCC3, RAD51, RAD51C, SPO11, SDS, RAD50
